Source: Rummagene, which extracts columns of genes from supplementary tables. Genes are given as human symbols even where the study used another organism, and not in the table's order.

Genes (314): ACSL1, ACSL5, ACTA1, ADAMTS9, ADGRF1, ADORA1, AGR2, AIF1L, ALDH1A3, ALDH3B2, ALOX5, AMOT, ANKRD1, ANKRD33, ANPEP, AR, ARHGDIB, ARRDC2, ATF3, ATP6V0A4, ATP6V0E2, ATP6V1B1, AZGP1, B4GALT5, BAMBI, BEX1, BID, BIRC3, BNIPL, BPGM, BSPRY, C3, CALB2, CARD9, CCL2, CCL28, CCN2, CD14, CD163L1, CD24, CDA, CDH19, CDH2, CDKN2B, CEACAM1, CFB, CGN, CGNL1, CHDH, CHI3L2, CLDN1, CLDN3, CLDN7, CLDN8, CMTM7, CMTM8, CNKSR3, COBL, COX7A1, CPM, CRACR2B, CRB3, CRYAB, CST6, CTSD, CTXN1, CX3CL1, CXCL1, CXCL16, CXCL6, CXCL8, CYB5A, CYB5R2, CYP1A1, CYP1B1, DAPK1, DBNDD1, DDAH1, DDIT4L, DEFB1, E2F2, EDN1, EFHD1, EHF, ELF3, EMP1, ENC1, ENPP4, EPCAM, ERBB3, ERP27, EVPL, FAM107A, FAM174B, FARP1, FBP1, FGF2, FOLR1, FOXA1, FOXC1, FOXQ1, FUT2, FUT3, FZD7, GAB2, GABRP, GADD45B, GALK1, GBP2, GCDH, GCHFR, GCNT2, GCNT3, GDF15, GDPD3, GLIS3, GLRB, GLRX, GLYATL2, GOLT1A, GPRC5A, GRHL1, GSTA1, GSTA2, GUCY1A1, HECW2, HES4, HLA-B, HLA-F, HOMER2, HRCT1, HS3ST2, HSD11B2, ICA1, IDH2, IFT172, IGFBP3, IGFBP5, IGFL1, IL17RB, IL32, IL34, ILDR1, INHBB, IRF1, ITGB2, KBTBD11, KCNIP3, KCNK5, KIT, KLK3, KLK6, KLK7, KMT5B, KRT19, KRT23, KRT8, KRT80, KRT81, KRT86, KRTCAP3, LARGE1, LCN2, LEMD1, LIF, LIMCH1, LINGO2, LMCD1, LMTK3, LPL, LRRC26, MAL2, MALL, MAP3K8, MAPK13, MARCKSL1, MB, MELTF, MESP1, MGAT4A, MGP, MLPH, MMP7, MUC1, MUC20, MX1, MYO5B, MYO5C, NCALD, NCCRP1, NDRG2, NEBL, NHERF1, NOXO1, NTN4, NUP210, OLAH, OLFM4, OSGIN2, P4HTM, PARD6A, PCDH19, PDE4B, PDGFB, PDK3, PDK4, PDZK1IP1, PKIB, PLAAT1, PLAAT4, PLCG2, PLEKHB1, PLPP2, PLS1, PLSCR1, PNPLA2, PODXL, PPM1H, PROM1, PRR15L, PRSS8, PSMB8, QPCT, QSOX1, RAB11FIP1, RAB25, RARRES1, RASAL1, RASD1, RBM47, REPIN1, RERG, RGMA, RHOV, RHPN2, RIPK2, RNF150, ROPN1, ROPN1B, RPS6KA2, RTP4, RUNX3, S100A4, SAA1, SAA2, SAA4, SCD5, SCNN1B, SCNN1G, SELENBP1, SEMA4D, SERPINA5, SGPP2, SHANK2, SHROOM3, SLC11A2, SLC25A23, SLC27A2, SLC2A10, SLC39A8, SLC44A2, SLC5A1, SLC5A6, SLC6A14, SLPI, SMPDL3B, SNTB1, SORBS2, SORT1, SOX10, SPINT1, SPOCK2, SPON1, ST3GAL4, ST6GALNAC5, STX19, SULT2B1, SUSD2, SYTL2, SYTL4, TCIRG1, TCN1, TENT5B, TGFB2, TGM5, TIMP2, TJP3, TLR1, TLR5, TLR6, TM7SF2, TMEM125, TMEM45A, TMEM71, TMPRSS2, TMPRSS3, TNF, TNFAIP2, TRIM16, TRIM2, TSPAN13, TTC9, TUFT1, UGT8, VASN, VGLL1, VIPR1, VTCN1, VWA1, WFDC2, WFDC3, WWC1, ZSCAN16, ZSWIM4
Column: DataSheet1.XLS-LEP_spec_genes-SYMBOL
Caption: Click here for additional data file

Genes (289): ABTB3, ACKR3, ACTG2, ADAM19, ADAM23, AEBP1, AKR1B10, AKR1C2, ALOX15B, ANGPTL4, ANKRD29, ANO1, ANTXR2, ANXA8, ANXA8L1, AOX1, APOBEC3G, APOE, ARHGAP22, ARHGAP25, ARHGEF4, ARTN, ATP8B2, AXL, BAIAP2L2, BASP1, BCAT1, BCL11B, BLCAP, BNC1, CA12, CALML3, CAPRIN2, CASP1, CCDC8, CCN6, CCND2, CD1D, CD86, CDCA7, CDH11, CDH13, CEL, CFH, CLCA2, CLCA4, COL12A1, COL16A1, COL17A1, COL4A5, COL4A6, COL5A1, COL5A2, COL7A1, CPNE8, CPS1, CSPG4, CSRP2, CSTA, CTNNAL1, CTSK, CTSL, CYP26B1, CYP27B1, DENND2C, DEPDC7, DIPK1A, DKK3, DLK2, DLL1, DOCK11, DPYSL3, DRC11, DSC3, DST, DUOX1, DUSP6, EDARADD, EDNRA, EFNB1, EMP3, EPAS1, EPDR1, ERCC1, ETS2, FAP, FAT1, FAT2, FBLN1, FBN2, FERMT1, FEZ1, FGFR3, FLRT2, FLRT3, FMNL2, FST, GALNT10, GAS1, GBP6, GJA1, GJB3, GJB6, GLDC, GLT8D2, GPC1, GPC4, GPM6B, GPR68, GPX2, GSDME, GSTA4, HAS3, HS3ST3A1, HTRA1, IFI16, IGFBP2, IGFBP6, IGFBP7, IKBIP, IL20RB, INPP5D, IRX4, ITGA2, ITGA3, ITGA4, ITGA6, ITGB4, ITM2A, ITPR1, JAG1, JAG2, JAM3, KANK4, KCNMA1, KITLG, KLHL13, KRT14, LAMA1, LAMA3, LAMB3, LFNG, LGALS7, LIMA1, LPAR1, LPAR3, LRRC8C, LTB4R, LTBP1, LZTS1, MAF, MAOA, MCOLN3, MFAP2, MLLT11, MME, MMP10, MMP28, MRC2, MRGPRX3, MSRB3, MT1M, MTSS1, MXRA5, MYLK, MYO1B, NAV1, NDRG1, NEFM, NFASC, NGFR, NIPAL4, NRCAM, NRG1, NRP1, NT5E, NTM, NUDT11, NXN, OAS2, OSR1, OTUD1, PAMR1, PARD6G, PC, PCDH7, PCOLCE2, PDLIM3, PDPN, PGF, PHLDB1, PKIA, PKP1, PLAT, PLCH2, PLD5, PLEK2, PLTP, PLXNB1, PNLIPRP3, PPP1R14A, PPP2R2B, PRICKLE2, PRNP, PROCR, PROS1, PRSS3, PTGS1, PTHLH, PTPN13, PTPRZ1, RAB31, RAB38, RAB7B, RAET1G, RGS12, RGS17, RNASE7, RTTN, RXRA, S100A2, S100A3, S100A9, S1PR5, SCARA3, SDC1, SDK2, SEMA3F, SEMA4B, SEMA6A, SERPINB13, SERPINE1, SERPING1, SFN, SH3PXD2A, SH3TC1, SHC1, SLC20A1, SLC27A6, SLC2A3, SLC2A9, SLC35F3, SLC6A15, SLC7A5, SMTN, SNAI2, SNCA, SORL1, SOX15, SOX7, SPHK1, SPOCD1, SRGAP3, SRPK2, SRPX, ST6GALNAC2, STARD5, STAT4, STING1, STMN3, SYT7, TAGLN3, TCEA3, TCEAL7, TENM4, TFPI2, TGM1, THBS2, THSD1, THY1, TMEM91, TMTC1, TNFRSF25, TNNI2, TP53AIP1, TP63, TPM2, TRIM29, TSHZ3, TSPAN5, UCN2, VAV3, VEGFC, VIM, VSNL1, ZBED2, ZNF219, ZNF503, ZNF618
Column: DataSheet1.XLS-MEP_spec_genes-SYMBOL
Caption: Click here for additional data file

Paper: PMC4356162
